Paper: PMC11785723 (part 3 of 4)
Source: Rummagene, which extracts columns of genes from supplementary tables. Genes are given as human symbols even where the study used another organism, and not in the table's order.

Column: 41419_2025_7386_MOESM3_ESM.xlsx-TableS9-TableS9_edgeR_glmTreat_results_for_NormIL1B_vs_NormVeh_contrast_filtered_by_FDR_0_05
Genes (571): ABCA12 ABCA4 ABCB4 ACADL ADAMTS16 ADAMTS9 ADGRA2 ADH6 ADORA2A AFF2 AGR3 AKR1B1 ALDH1A1 ALKAL2 ALOX15B ALOX5AP AMIGO2 AMPD3 ANGPTL2 ANGPTL4 ANK3 AOAH AOC1 APOBEC3A AQP9 ARAP1 ARHGAP22 ARHGAP24 ARHGAP31 ARRDC3 ASB2 ASS1 ASXL3 ATF5 ATP8A1 B3GNT7 BASP1 BATF3 BBC3 BBOX1 BCL2A1 BCL2L15 BFSP1 BID BIK BIRC3 BMF BMP2 BNIP5 BPGM BTN2A2 C15orf62 C1QL4 C1QTNF1 C1QTNF6 C1orf21 C3 C4BPA CA10 CA8 CABCOCO1 CALCRL CAMK2N1 CARMIL3 CASP5 CASR CCK CCL2 CCL20 CCL22 CCL28 CCN4 CD209 CD274 CD34 CD38 CD40 CD44 CD55 CD69 CD82 CD83 CDH5 CDKN2B CEACAM5 CEACAM7 CEBPB CES3 CFAP58 CFB CFLAR CFTR CH25H CHD5 CHI3L1 CHI3L2 CHST1 CKAP4 CLDN11 CLDN19 CLDN2 CLEC4E CNGB1 COL14A1 COL16A1 COL25A1 COL4A6 COL7A1 COL9A2 COLEC10 COLGALT2 COXFA4L3 CPA4 CPAMD8 CPED1 CPXM1 CRACDL CRTAC1 CSF1 CSF2 CSF3 CSRNP3 CTSE CTSS CXCL1 CXCL10 CXCL12 CXCL14 CXCL16 CXCL2 CXCL3 CXCL5 CXCL6 CXCL8 CYB5R2 CYP3A4 CYP3A5 DAB1 DAPK2 DAPP1 DDAH1 DEFB1 DEFB4A DEFB4B DENND2B DEPTOR DIPK1A DNAH3 DNAJC5B DNER DOCK10 DRC10 DSE DSEL DUOX2 DYSF EBI3 EDN1 EEPD1 EFHB EFHD1 ENPP6 EPN3 EPS8L3 ERFE EXOC3L4 FAM131B FAM222A FCAMR FCRLA FEZ1 FFAR2 FGF9 FGL2 FHL2 FN1 FOLR3 FOXJ1 FOXQ1 FSD1L FUT4 FUT8 FYB1 G0S2 GABRE GABRP GALNT15 GALNT9 GBP4 GBP5 GCGR GCNT3 GDA GFPT2 GJB1 GJB2 GK GLT8D2 GLYATL1 GPC4 GPR141 GPR37L1 GPR68 GPRC5B GPX3 GRB14 GRID1 GRK5 GRM7 GSG1 HCK HDAC9 HDGF HECW2 HEPHL1 HEY1 HHLA2 HILPDA HLA-DQA1 HLF HP HPGD HPN HRCT1 ICAM1 ICAM4 ICOSLG IER3 IFNGR1 IGDCC4 IGF2 IGFBP2 IGFBP3 IGFL1 IGFN1 IGSF10 IKZF1 IL13RA2 IL17C IL19 IL1A IL1B IL23A IL32 IL36A IL36G IL4I1 IL6 IL7 INHBA INHBE IRAK2 IRAK3 ISM1 ITGA10 ITPRID1 IZUMO4 KANK2 KCND3 KCNH1 KCNH3 KCNIP4 KCNJ1 KCNK15 KCNK9 KCNN2 KCNN3 KCNQ3 KDM7A KIT KLHDC7A KLK5 KLK6 KLRG2 KRT222 KRT23 KRT78 KRT81 KYNU L3MBTL4 LAMB3 LAMC2 LAMP3 LAPTM5 LBH LBP LCN2 LCP1 LDAF1 LDB2 LIF LIPG LIX1 LOX LOXL2 LRRC17 LRRC19 LTB LYN LYPD1 MAFB MAP1A MAP2 MAP2K6 MAP3K8 MAPK4 MARCHF3 MCHR1 MED12L MEF2C MEFV MEST MMP1 MMP10 MMP25 MMP3 MMP7 MPZL2 MSMP MT3 MTNR1A MUC22 MYL3 MYO7B NAB1 NAMPT NAV3 NCALD NCKAP5 NDP NDRG2 NETO1 NFIX NFKB1 NFKB2 NFKBIA NFKBIZ NMNAT2 NMUR2 NOD2 NOG NOS2 NPHS1 NPTX2 NRP2 NTN1 NXNL2 NXPE2 OLFM4 P4HA2 PAPPA PAPPA2 PARM1 PCDH8 PCDHGC3 PCDHGC5 PDE1A PDE5A PDGFRL PDZD7 PDZK1 PDZK1IP1 PEG10 PGBD5 PGLYRP2 PGLYRP4 PI3 PIGR PIK3AP1 PILRA PIM2 PIP PIWIL4 PKIB PLA2G4E PLAT PLOD2 PLPP3 PLPP4 PLSCR1 PLXNA4 PML POU2F2 PPBP PPL PPP1R1B PPP4R4 PROM2 PRSS23 PSTPIP2 PTGS2 PTH1R PTK2B PTPRH PTX3 QPCT RAC2 RAPGEF5 RARRES1 RASAL1 RASGRP1 RASSF4 RDH10 REPS2 RERG RETREG1 RGS4 RHCG RHOV RIMS1 RIPK2 RND1 RNF144B RNF183 ROS1 RTN4RL2 S100A12 S100A7 S100A8 S100A9 S1PR1 SAA1 SAA2 SAA4 SAT1 SBSPON SCN3A SCN7A SCN9A SCNN1B SCNN1G SDC4 SELENOP SELL SEMA6D SERPINA3 SERPINA5 SERPINA6 SERPINB3 SERPINB4 SERPINB7 SFRP1 SGPP2 SIGLEC1 SIRPB1 SIRPB2 SLC11A2 SLC12A1 SLC12A2 SLC12A3 SLC14A1 SLC15A1 SLC15A2 SLC16A1 SLC16A10 SLC16A12 SLC16A14 SLC18A2 SLC1A3 SLC22A2 SLC25A37 SLC26A9 SLC28A3 SLC2A6 SLC37A1 SLC39A14 SLC43A3 SLC47A1 SLC47A2 SLC7A7 SLC9A3 SLC9A4 SLCO2A1 SLCO2B1 SLCO4A1 SLFN5 SLITRK5 SMAD3 SNCAIP SNPH SOSTDC1 SOX2 SPRR1B SPRR2A SPRR2D SPRR2E SPRR2F SPTBN5 SPX ST3GAL1 ST6GAL2 STAT5A STC2 STEAP1 STK32A STOML1 STUM SUCNR1 SUSD6 SV2A SYNGR3 SYT10 SYTL2 TAGLN3 TCN1 TENT5B TET1 TFAP2B TFPI TFPI2 TGM4 THBD TLL1 TLR5 TM4SF4 TMEM132A TMEM171 TMEM74B TMIE TMOD1 TMPRSS2 TMT1A TMT1B TNF TNFAIP2 TNFAIP3 TNFAIP6 TNFRSF11A TNFRSF11B TNFRSF18 TNFRSF1B TNFRSF9 TNFSF14 TNFSF18 TNIP1 TNIP3 TNNC1 TNS4 TPCN1 TRAF3 TRMT9B TRPC6 TTC29 TUBB4A TYMP UCN2 UNC13A UNC5CL USH1C VAV3 VCAN VEGFC VNN1 VNN2 WFDC5 WNK4 WNT4 WNT5A WNT7B WTAP XDH ZC3H12A ZC3H12C ZEB2 ZFP42 ZFP57 ZMYND15 ZNF26 ZNF385B ZNF385C ZNF827

Column: 41419_2025_7386_MOESM3_ESM.xlsx-TableS9-Unnamed_1
Genes (581): ABCA12 ABCA4 ABCB4 ACADL ADAMTS16 ADAMTS9 ADGRA2 ADH6 ADORA2A AFF2 AGR3 AKR1B1 ALDH1A1 ALKAL2 ALOX15B ALOX5AP AMIGO2 AMPD3 ANGPTL2 ANGPTL4 ANK3 AOAH APOBEC3A AQP9 ARAP1 ARHGAP22 ARHGAP24 ARHGAP31 ARRDC3 ASB2 ASS1 ASXL3 ATF5 ATP8A1 B3GNT7 BASP1 BATF3 BBC3 BBOX1 BCL2A1 BCL2L15 BFSP1 BID BIK BIRC3 BMF BMP2 BNIP5 BPGM BTN2A2 C15orf62 C1QL4 C1QTNF1 C1QTNF6 C1orf21 C3 C4BPA CA10 CA8 CABCOCO1 CALCRL CAMK2N1 CARMIL3 CASP5 CASR CCK CCL2 CCL20 CCL22 CCL28 CCL3 CCL4 CCL4L1 CCL5 CCN4 CD209 CD274 CD34 CD38 CD40 CD44 CD55 CD69 CD82 CD83 CDH5 CDKN2B CEACAM5 CEACAM7 CEBPB CES3 CFAP58 CFB CFLAR CFTR CH25H CHD5 CHI3L1 CHI3L2 CHST1 CKAP4 CLDN11 CLDN19 CLDN2 CLEC4E CNGB1 COL14A1 COL16A1 COL25A1 COL4A6 COL7A1 COL9A2 COLEC10 COLGALT2 COXFA4L3 CPA4 CPAMD8 CPED1 CPXM1 CRACDL CRTAC1 CSF1 CSF2 CSF3 CSRNP3 CTSE CTSS CXCL1 CXCL10 CXCL12 CXCL14 CXCL16 CXCL2 CXCL3 CXCL5 CXCL6 CXCL8 CYB5R2 CYP3A4 CYP3A5 DAB1 DAPK2 DAPP1 DDAH1 DEFB1 DEFB4A DEFB4B DENND2B DEPTOR DIPK1A DNAH3 DNAJC5B DNER DOCK10 DRC10 DSE DSEL DUOX2 DYSF EBI3 EDN1 EEPD1 EFHB EFHD1 ENPP6 EPN3 EPS8L3 ERFE EXOC3L4 FAM131B FAM222A FCAMR FCGBP FCRLA FEZ1 FFAR2 FGF9 FGL2 FHL2 FN1 FOLR3 FOXJ1 FOXQ1 FSD1L FUT4 FUT8 FYB1 G0S2 GABRE GABRP GALNT15 GALNT9 GBP4 GBP5 GCGR GCNT3 GDA GFPT2 GJA5 GJB1 GJB2 GK GLT8D2 GLYATL1 GPC4 GPR141 GPR37L1 GPR68 GPRC5B GPX3 GRB14 GRID1 GRK5 GRM7 GSG1 HCK HDAC9 HDGF HECW2 HEPHL1 HEY1 HHLA2 HILPDA HLA-DQA1 HLF HP HPGD HPN HRCT1 ICAM1 ICAM4 ICOSLG IER3 IFNGR1 IGDCC4 IGF2 IGFBP2 IGFBP3 IGFL1 IGFN1 IGSF10 IKBKE IKZF1 IL13RA2 IL17C IL19 IL1A IL1B IL23A IL32 IL36A IL36G IL4I1 IL6 IL7 INHBA INHBE IRAK2 IRAK3 ISM1 ITGA10 ITPRID1 IZUMO4 KANK2 KCND3 KCNH1 KCNH3 KCNIP4 KCNJ1 KCNK15 KCNK9 KCNN2 KCNN3 KCNQ3 KDM7A KIT KLHDC7A KLK5 KLK6 KLRG2 KRT222 KRT23 KRT78 KRT81 KYNU L3MBTL4 LAMB3 LAMC2 LAMP3 LAPTM5 LBH LBP LCN2 LCP1 LDAF1 LDB2 LIF LIPG LIX1 LOX LOXL2 LRRC17 LRRC19 LTB LYN LYPD1 MAFB MAP1A MAP2 MAP2K6 MAP3K8 MAPK4 MARCHF3 MCHR1 MED12L MEF2C MEFV MEST MMP1 MMP10 MMP25 MMP3 MMP7 MPZL2 MSMP MT3 MTNR1A MUC22 MYL3 MYO7B NAB1 NAMPT NAV3 NCALD NCKAP5 NDP NDRG2 NETO1 NFIX NFKB1 NFKB2 NFKBIA NFKBIZ NMNAT2 NMUR2 NOD2 NOG NOS2 NPHS1 NPTX2 NRP2 NTN1 NXNL2 NXPE2 OLFM4 OR12D2 P4HA2 PAPPA PAPPA2 PARM1 PCDH8 PCDHGC3 PCDHGC5 PDE1A PDE5A PDGFRL PDZD7 PDZK1 PDZK1IP1 PEG10 PGBD5 PGLYRP2 PGLYRP4 PI3 PIGR PIK3AP1 PILRA PIM2 PIP PIWIL4 PKIB PLA2G4E PLAT PLOD2 PLPP3 PLPP4 PLSCR1 PLXNA4 PML POU2F2 PPBP PPL PPP1R1B PPP4R4 PROM2 PRSS23 PSTPIP2 PTGS2 PTH1R PTK2B PTPRH PTX3 QPCT RAC2 RAPGEF5 RARRES1 RASAL1 RASGRP1 RASSF4 RDH10 REPS2 RERG RETREG1 RGS4 RHCG RHEX RHOV RIMS1 RIPK2 RND1 RNF144B RNF183 ROS1 RTN4RL2 S100A12 S100A7 S100A8 S100A9 S1PR1 SAA1 SAA2 SAA4 SAT1 SBSPON SCN3A SCN7A SCN9A SCNN1B SCNN1G SDC4 SELENOP SELL SEMA6D SERPINA3 SERPINA5 SERPINA6 SERPINB3 SERPINB4 SERPINB7 SFRP1 SGPP2 SIGLEC1 SIRPB1 SIRPB2 SLC11A2 SLC12A1 SLC12A2 SLC12A3 SLC14A1 SLC15A1 SLC15A2 SLC16A1 SLC16A10 SLC16A12 SLC16A14 SLC18A2 SLC1A3 SLC22A2 SLC25A37 SLC26A9 SLC28A3 SLC2A6 SLC37A1 SLC39A14 SLC43A3 SLC47A1 SLC47A2 SLC6A14 SLC7A7 SLC9A3 SLC9A4 SLCO2A1 SLCO2B1 SLCO4A1 SLFN5 SLITRK5 SMAD3 SNCAIP SNPH SOD2 SOSTDC1 SOX2 SPRR1B SPRR2A SPRR2D SPRR2E SPRR2F SPTBN5 SPX ST3GAL1 ST6GAL2 STAT5A STC2 STEAP1 STK32A STOML1 STUM SUCNR1 SUSD6 SV2A SYNGR3 SYT10 SYTL2 TAGLN3 TCN1 TENT5B TET1 TFAP2B TFPI TFPI2 TGM4 THBD TLL1 TLR5 TM4SF4 TMEM132A TMEM171 TMEM74B TMIE TMOD1 TMPRSS2 TMT1A TMT1B TNF TNFAIP2 TNFAIP3 TNFAIP6 TNFRSF11A TNFRSF11B TNFRSF18 TNFRSF1B TNFRSF9 TNFSF14 TNFSF18 TNIP1 TNIP3 TNNC1 TNS4 TPCN1 TRAF3 TRMT9B TRPC6 TTC29 TUBB4A TYMP UCN2 UNC13A UNC5CL USH1C VAV3 VCAN VEGFC VNN1 VNN2 WFDC5 WNK4 WNT4 WNT5A WNT7B WTAP XDH ZC3H12A ZC3H12C ZEB2 ZFP42 ZFP57 ZMYND15 ZNF26 ZNF385B ZNF385C ZNF827

Column: 41419_2025_7386_MOESM3_ESM.xlsx-TableS10-TableS10_Intersect_of_DEGs_from_all_contrasts_to_find_common_and_unique_DEGs
Genes (2247): A2ML1 ABCA1 ABCA10 ABCA12 ABCA4 ABCA5 ABCB4 ABCB6 ABCC6 ABCE1 ABCG1 ABTB2 ABTB3 ACADL ACAP1 ACKR3 ACMSD ACOX2 ACP3 ACSL5 ACSM3 ACSS3 ACTBL2 ACTN2 ADAM12 ADAM18 ADAM8 ADAMTS10 ADAMTS12 ADAMTS14 ADAMTS15 ADAMTS16 ADAMTS9 ADAP1 ADARB2 ADCK1 ADCY4 ADCY8 ADGRA2 ADGRB1 ADGRB2 ADGRL3 ADH6 ADISSP ADM ADORA1 ADORA2A ADORA2B ADRA1D ADRB1 AFAP1L1 AFAP1L2 AFF2 AFF3 AGMAT AGPAT5 AGPS AGR3 AGRN AHNAK2 AICDA AIFM1 AJAP1 AK4 AKAP12 AKAP5 AKR1B1 AKR1B10 ALDH1A1 ALDH1A3 ALDH1L1 ALDH3A2 ALDH5A1 ALDH8A1 ALDOA ALDOC ALKAL2 ALOX12B ALOX15B ALOX5AP ALOXE3 ALPK3 ALPL AMIGO2 AMN AMPD3 ANG ANGPTL1 ANGPTL2 ANGPTL4 ANGPTL6 ANK1 ANK3 ANKRD2 ANKRD22 ANKRD33 ANKRD34B ANKRD35 ANKRD36 ANKRD36C ANKRD37 ANKRD44 ANKRD45 ANKRD9 ANKZF1 ANLN ANO5 ANO6 ANO7 ANXA13 ANXA2R AOAH AOC1 AP1S2 AP3S1 APAF1 APBA2 APCDD1L APLN APLP1 APOBEC3A APOBEC3B APOL1 AQP4 AQP9 AR ARAP1 AREG ARFGEF3 ARHGAP11A ARHGAP22 ARHGAP24 ARHGAP26 ARHGAP30 ARHGAP31 ARHGAP45 ARHGAP6 ARHGDIB ARHGEF26 ARHGEF37 ARHGEF39 ARHGEF40 ARID3A ARID5A ARK2C ARL10 ARLN ARMC7 ARRDC2 ARRDC3 ARTN ASB2 ASCL2 ASF1B ASGR1 ASPM ASRGL1 ASS1 ASXL3 ATAD2 ATF3 ATF5 ATG16L2 ATIC ATOSB ATP12A ATP13A3 ATP1B1 ATP2B4 ATP6V0A4 ATP6V0D2 ATP6V0E2 ATP6V1C2 ATP8A1 ATR ATRNL1 ATXN1 AUNIP AUTS2 B3GALT4 B3GALT5 B3GNT4 B3GNT5 B3GNT7 B4GALNT1 B4GALNT2 B4GALNT4 B4GALT7 BACH1 BAG2 BAIAP3 BARX1 BARX2 BASP1 BATF3 BBC3 BBOX1 BCKDK BCL2A1 BCL2L15 BCL2L2 BCO1 BDKRB2 BEAN1 BEND3 BEND5 BEND6 BEST3 BEST4 BFSP1 BHLHA15 BHLHE40 BHLHE41 BID BIK BIN1 BIRC3 BIRC5 BIVM BLM BMF BMP2 BNIP3 BNIP3L BNIP5 BOC BPGM BPNT2 BRCA1 BRK1 BSCL2 BSPRY BTG1 BTN2A1 BTN2A2 C11orf96 C15orf62 C16orf89 C17orf58 C1QL2 C1QL3 C1QL4 C1QTNF1 C1QTNF6 C1R C1S C1orf21 C1orf226 C1orf53 C1orf74 C2CD4A C2orf72 C3 C4BPA C5 C6orf141 C7orf57 C8orf58 CA10 CA12 CA3 CA5B CA8 CA9 CABCOCO1 CABLES1 CACHD1 CACNA1I CACNB4 CADPS2 CALCR CALCRL CALHM6 CAMK1D CAMK2D CAMK2N1 CAND2 CAPN12 CAPN14 CAPN8 CARHSP1 CARMIL3 CASKIN1 CASKIN2 CASP14 CASP5 CASR CATSPERZ CAV1 CAVIN2 CBLN3 CC2D2A CCDC160 CCDC184 CCDC80 CCDC85C CCK CCL2 CCL20 CCL22 CCL28 CCN3 CCN4 CCNA2 CCNB1 CCNB2 CCNE2 CCNG2 CCNI2 CCR10 CCR9 CCSAP CD164L2 CD1D CD200 CD209 CD274 CD300A CD34 CD38 CD40 CD44 CD55 CD69 CD82 CD83 CDA CDC20 CDC25A CDC42EP5 CDC45 CDC6 CDCA2 CDCA3 CDCA5 CDCA7 CDCA8 CDCP1 CDH13 CDH5 CDHR1 CDIN1 CDK18 CDK19 CDK5R2 CDKL1 CDKN1A CDKN2B CDKN2D CDKN3 CDON CDSN CDT1 CDYL2 CEACAM1 CEACAM5 CEACAM7 CEBPB CEBPD CELF2 CEMIP CENPA CENPE CENPF CENPM CENPN CENPP CENPU CEP250 CEP41 CEP55 CEP78 CERKL CERS1 CES3 CFAP20DC CFAP251 CFAP58 CFAP96 CFB CFD CFH CFLAR CFTR CH25H CHAC2 CHAF1B CHAMP1 CHD5 CHDH CHI3L1 CHI3L2 CHN2 CHRDL1 CHRM3 CHRNA4 CHST1 CHST10 CIART CIMAP1B CKAP4 CKB CLCN4 CLCN5 CLDN11 CLDN12 CLDN19 CLDN2 CLDN4 CLDN7 CLDND1 CLEC2B CLEC4E CLK3 CLMB CLSPN CLTCL1 CMBL CMTM3 CNGA1 CNGB1 CNOT12 CNOT8 CNTNAP1 COA7 COL11A1 COL13A1 COL14A1 COL16A1 COL21A1 COL22A1 COL24A1 COL25A1 COL4A6 COL6A2 COL7A1 COL9A2 COLEC10 COLGALT2 COXFA4L3 CP CPA4 CPA6 CPAMD8 CPED1 CPM CPNE4 CPT1A CPXM1 CPXM2 CRABP2 CRACD CRACDL CREBRF CREG2 CRIPTO CRISPLD1 CROT CRTAC1 CRYBG3 CSDC2 CSF1 CSF1R CSF2 CSF3 CSRNP1 CSRNP3 CSRP2 CTDSP1 CTHRC1 CTSB CTSE CTSS CTXN2 CXCL1 CXCL10 CXCL11 CXCL12 CXCL14 CXCL16 CXCL2 CXCL3 CXCL5 CXCL6 CXCL8 CXCR4 CYB5R2 CYBA CYGB CYP26A1 CYP26C1 CYP2C9 CYP3A4 CYP3A5 CYYR1 DAB1 DAB2IP DACT1 DAGLA DAPK2 DAPK3 DAPP1 DBF4 DCAF12L2 DCAF17 DCDC2 DCLK1 DCN DDAH1 DDIAS DDIT4 DDIT4L DDN DDR1 DDX10 DDX41 DEFB1 DEFB4A DEFB4B DEGS2 DENND1C DENND2B DENND2D DENND5A DEPDC1 DEPDC1B DEPDC7 DEPP1 DEPTOR DFFB DHDH DHRS13 DHX29 DIAPH2 DIAPH3 DIPK1A DIPK2A DIRAS2 DIS3L DKK1 DLGAP5 DLK2 DMD DNAAF4 DNAH17 DNAH3 DNAI3 DNAJB2 DNAJB9 DNAJC22 DNAJC5B DNAJC6 DNER DNM3 DNMT1 DOCK10 DOCK8 DOK3 DOK7 DOLK DPCD DPYSL4 DRC10 DSC2 DSCC1 DSE DSEL DTD2 DTL DTNA DTNB DUOX2 DUSP1 DUSP10 DUSP5 DYSF E2F1 E2F2 E2F8 EBI3 ECE1 EDEM1 EDN1 EDN2 EDNRA EEF1A2 EEF1AKMT3 EEF2KMT EEPD1 EFCAB12 EFEMP2 EFHB EFHD1 EFNA1 EFNA3 EGLN1 EGLN3 EHD3 EID3 EIF2B3 EIF4EBP1 ELAVL2 ELL ELL2 ELMO3 ELOVL4 EME1 EML5 EML6 EMP2 EMX1 ENAM ENDOD1 ENO2 ENO3 ENPEP ENPP2 ENPP3 ENPP6 ENTPD2 EPCIP EPGN EPHA1 EPHA3 EPHA6 EPHB1 EPHB3 EPHX1 EPHX2 EPHX3 EPM2A EPN3 EPS8L3 ERCC6L EREG ERFE ERICH2 ERN1 ERO1A ERP27 ERRFI1 ERVMER34-1 ESCO2 ESPN ESRRG ETS1 ETV1 EVA1C EXO1 EXOC3L4 EXOG F2 F2RL2 F3 FA2H FABP3 FADS3 FAM110C FAM111B FAM117B FAM120C FAM131B FAM131C FAM13A FAM13C FAM153A FAM162A FAM169A FAM171B FAM177B FAM216A FAM219A FAM222A FAM234B FAM47E FANCI FARSB FAS FAXC FBXL16 FBXO15 FBXO17 FBXO27 FBXO41 FBXO5 FCAMR FCRLA FDX2 FDXACB1 FEM1C FEZ1 FFAR2 FGF11 FGF18 FGF9 FGFR2 FGFR4 FGL2 FH FHDC1 FHL1 FHL2 FHOD1 FIBCD1 FIGN FILIP1 FKBP5 FKBP7 FLG FLNB FLOT1 FLT1 FN1 FNBP1 FNDC3B FOLR3 FOXC2 FOXH1 FOXJ1 FOXL1 FOXM1 FOXN3 FOXQ1 FOXRED2 FRAT1 FREM2 FRMD6 FRMD8 FSCN1 FSCN2 FSD1L FSTL3 FTH1 FUT2 FUT3 FUT4 FUT8 FXYD6 FYB1 FYN FZD10 FZD2 FZD4 FZD5 FZD7 FZD8 FZD9 G0S2 G6PD GABRA2 GABRE GABRP GADD45G GAL3ST1 GAL3ST3 GALM GALNT10 GALNT15 GALNT18 GALNT9 GAPDH GATA2 GBE1 GBP2 GBP4 GBP5 GCGR GCKR GCNT3 GCSH GDA GDNF GDPD5 GEMIN7 GFPT2 GFRA2 GGCT GGT6 GINS1 GINS2 GINS4 GIPC2 GIPR GJA3 GJA4 GJB1 GJB2 GJB3 GJB4 GJC1 GJC2 GK GLS2 GLT8D2 GLTP GLYATL1 GLYATL2 GMPR GNA15 GNAL GNG11 GOLGA7B GOLGA8A GOLGA8G GOLGA8M GOLGA8N GOLGA8R GOLT1A GPATCH4 GPBAR1 GPC4 GPD1 GPD1L GPER1 GPI GPR141 GPR143 GPR146 GPR155 GPR176 GPR27 GPR3 GPR37L1 GPR63 GPR68 GPRC5A GPRC5B GPRIN2 GPSM3 GPT2 GPX2 GPX3 GRAMD2A GRB14 GRIA3 GRID1 GRIN2D GRIN3B GRK5 GRM7 GSAP GSDME GSG1 GSR GSTK1 GSTM3 GSTM4 GTF2H2C GTPBP2 GUCY1A2 GUCY2D GYS1 H2BC5 HABP2 HAGH HAND1 HAS2 HASPIN HAUS1 HAUS8 HBA1 HCAR1 HCFC1R1 HCK HCN3 HDAC9 HDGF HEATR5A HECW2 HELLS HEPHL1 HERC3 HES4 HES6 HEY1 HGD HGH1 HHLA1 HHLA2 HIBCH HIF1A HILPDA HIVEP2 HK2 HLA-A HLA-B HLA-C HLA-DMB HLA-DPB1 HLA-DQA1 HLA-E HLA-G HLF HLX HMBS HMGCL HMGN5 HMMR HMOX1 HNMT HOGA1 HOXA13 HOXD11 HOXD8 HP HPCA HPCAL4 HPDL HPGD HPN HRCT1 HS3ST1 HSD11B1 HSD11B2 HSD17B14 HSF4 HSH2D HSPA13 HSPA2 HSPB2 HSPH1 HYAL3 HYKK ICAM1 ICAM4 ICAM5 ICOSLG IDE IDH3A IER3 IER5 IFI27 IFI6 IFIT1 IFNAR2 IFNGR1 IFNGR2 IFNLR1 IGDCC4 IGF2 IGFBP1 IGFBP2 IGFBP3 IGFBP5 IGFL1 IGFN1 IGLON5 IGSF10 IGSF9B IKBIP IKZF1 IL10RA IL11 IL12A IL12RB2 IL13RA2 IL17C IL18 IL19 IL1A IL1B IL1R2 IL1RAP IL1RN IL23A IL2RG IL31RA IL32 IL36A IL36G IL36RN IL4I1 IL6 IL7 INA INHA INHBA INHBE INPP5J INSIG1 INSIG2 INSR INSYN1 INTS6L IPMK IQUB IRAK2 IRAK3 IRF4 IRF6 IRS2 ISG20 ISM1 ISM2 ITGA10 ITGA2B ITGA5 ITGB2 ITGBL1 ITPKB ITPKC ITPR1 ITPRID1 IZUMO4 JAG1 JAG2 JAK3 JAKMIP3 JAM2 JARID2 JMJD6 JUNB JUND KANK2 KANK3 KBTBD6 KBTBD8 KCNC3 KCND3 KCNH1 KCNH3 KCNIP1 KCNIP4 KCNJ1 KCNK1 KCNK12 KCNK13 KCNK15 KCNK3 KCNK9 KCNMA1 KCNN2 KCNN3 KCNN4 KCNQ3 KCNQ5 KCNS1 KCTD11 KCTD16 KDM2B KDM3A KDM4C KDM6B KDM7A KIAA0513 KIAA1549L KIF11 KIF15 KIF18A KIF18B KIF20A KIF20B KIF21B KIF23 KIF24 KIF26B KIF4A KIF4B KIF5C KISS1R KIT KITLG KL KLC3 KLF4 KLF6 KLF7 KLHDC7A KLHDC7B KLHL13 KLHL3 KLHL35 KLK13 KLK5 KLK6 KLK7 KLRG1 KLRG2 KMO KNL1 KPNA2 KPNA7 KRABD4 KREMEN2 KRT16 KRT17 KRT222 KRT23 KRT25 KRT34 KRT78 KRT81 KYNU L3MBTL4 LACTB2 LAMA1 LAMA2 LAMA3 LAMB3 LAMB4 LAMC2 LAMP3 LANCL3 LAPTM5 LARGE2 LARS2 LAYN LBH LBP LCN2 LCP1 LDAF1 LDB2 LDHA LDHB LDHD LDLRAP1 LEFTY1 LEPR LETM2 LGALS1 LGALS8 LGI2 LHFPL2 LHX5 LIAT1 LIF LINGO2 LINGO3 LIPC LIPG LIX1 LMAN1 LMCD1 LMNB1 LMO1 LMTK1 LNPK LONP1 LONRF2 LOX LOXL2 LPAR6 LPCAT1 LPL LRAT LRP1 LRRC10B LRRC17 LRRC19 LRRC2 LRRC20 LRRC3 LRRC7 LRRC75A LRRC8B LRRCC1 LRRN1 LRRN4 LSM10 LSS LST1 LTB LTB4R LTB4R2 LTV1 LVRN LY6K LYN LYPD1 LYPD3 LZTS1 LZTS2 MAB21L3 MAFB MAFF MALL MAMDC4 MAN1A1 MANSC1 MAP1A MAP1LC3B MAP2 MAP2K1 MAP2K6 MAP3K13 MAP3K15 MAP3K8 MAP6D1 MAP7D2 MAPK4 MAPK7 MAPK8IP3 MAPKAPK3 MAPT MARCHF3 MARCO MARS2 MASP1 MAST1 MAST4 MBNL3 MCHR1 MCM10 MCM3 MCM4 MCM5 MCM6 MCM9 MDGA1 MECOM MED12L MEF2C MEFV MERTK MEST METAP1D MFAP3L MFNG MFSD2A MGAT3 MIMS1 MINDY1 MIOX MKI67 MMACHC MMEL1 MMP1 MMP10 MMP14 MMP25 MMP3 MMP7 MMS22L MNMIP1 MOAP1 MOK MON1A MOXD1 MPI MPP1 MPP2 MPP7 MPV17L MPV17L2 MPZL2 MREG MRGBP MRPL24 MRPS6 MSANTD3 MSMP MSTO1 MT1X MT2A MT3 MTARC1 MTERF2 MTHFD1 MTMR11 MTNR1A MUC21 MUC22 MUC4 MUCL3 MVB12B MXD1 MXI1 MYADM MYBL1 MYBL2 MYBPC2 MYDGF MYL3 MYO1B MYO7B N4BP3 NAA80 NAB1 NAB2 NACAD NADSYN1 NAGS NAMPT NAP1L2 NAP1L3 NARF NAV3 NCALD NCAPG NCAPH NCCRP1 NCF2 NCKAP5 NCKIPSD NDC80 NDNF NDP NDRG1 NDRG2 NDRG4 NDUFAF4 NEBL NECTIN4 NEDD9 NEFM NEIL3 NEK10 NEK2 NEK5 NETO1 NEXMIF NEXN NF2 NFATC4 NFIA NFIL3 NFIX NFKB1 NFKB2 NFKBIA NFKBID NFKBIE NFKBIZ NGEF NGLY1 NIBAN2 NID1 NIM1K NIPAL4 NKAIN1 NKX3-1 NLGN4Y NMB NME5 NMNAT2 NMUR2 NNMT NOD2 NOG NOL3 NOL6 NOLC1 NOP2 NOP56 NOS2 NOSTRIN NOTCH3 NPAS3 NPHS1 NPL NPM3 NPPB NPR3 NPTX2 NPY1R NPY4R NQO1 NR0B1 NRG1 NRG2 NRG3 NRG4 NRGN NRIP3 NRN1 NRP2 NTN1 NUAK1 NUMBL NXNL2 NXPE2 NYAP1 NYAP2 OAS2 OBSCN OGDHL OGFRL1 OLFM4 OLFML2A ONECUT2 ONECUT3 OPN3 OPTN ORAI3 ORC5 ORC6 OSCAR OSGIN2 OSMR OVOL1 OVOL2 OXR1 P2RX4 P2RY11 P4HA1 P4HA2 P4HB PADI2 PAG1 PAIP2 PAIP2B PALM3 PAM PANK1 PANX1 PANX2 PAPPA PAPPA2 PAPSS2 PAQR8 PARM1 PAX8 PBK PCDH10 PCDH7 PCDH8 PCDHGA12 PCDHGC3 PCDHGC4 PCDHGC5 PCED1B PCLAF PCNA PCOLCE2 PCP2 PCP4L1 PDE10A PDE1A PDE4C PDE5A PDE7B PDGFRA PDGFRL PDK1 PDK2 PDK3 PDK4 PDLIM2 PDLIM4 PDSS1 PDZD4 PDZD7 PDZK1 PDZK1IP1 PEG10 PELI1 PER3 PERP PEX1 PFAS PFKFB3 PFKFB4 PFKL PFKP PGBD5 PGK1 PGLYRP2 PGLYRP4 PGM1 PHACTR3 PHF24 PHLDA3 PI3 PIAS2 PIEZO1 PIGA PIGR PIK3AP1 PIK3IP1 PIK3R1 PIK3R3 PILRA PIM1 PIM2 PIM3 PIMREG PIP PIP5K1B PIP5KL1 PIWIL4 PKIB PKMYT1 PKP1 PLA2G2F PLA2G4A PLA2G4C PLA2G4E PLAAT4 PLAT PLAUR PLCB4 PLCE1 PLCH1 PLCH2 PLEKHA2 PLEKHA6 PLEKHO1 PLIN2 PLK1 PLOD2 PLPP3 PLPP4 PLPPR5 PLS1 PLSCR1 PLSCR4 PLTP PLXDC2 PLXNA3 PLXNA4 PLXNB3 PML PMP22 PMS1 PNCK PNMA2 PNPO PNPT1 PNRC1 POC1B-GALNT4 POFUT4 POGLUT2 POLE2 POLQ POLR1B POLR1G POLR3B POLR3K POMZP3 POP5 POU2F2 POU2F3 POU5F1 PPARD PPARGC1B PPAT PPBP PPFIA3 PPFIA4 PPIL6 PPL PPM1J PPP1R13L PPP1R14C PPP1R15A PPP1R16A PPP1R1B PPP1R3B PPP1R3C PPP1R3E PPP1R3G PPP2R2C PPP2R5B PPP4R4 PRCD PRDM1 PRDX4 PRELID2 PREX2 PRIM1 PRIMA1 PRKACB PRKD3 PRMT3 PRMT7 PRODH PROM2 PROSER2 PRPS1 PRR15L PRSS23 PRSS35 PRSS36 PRSS53 PRSS8 PRTN3 PRXL2B PSG4 PSIP1 PSMC3IP PSMG1 PSTPIP2 PTAFR PTCHD1 PTGR1 PTGS1 PTGS2 PTH1R PTH2R PTK2B PTPN13 PTPRF PTPRH PTPRN PTPRR PTPRU PTTG1IP PTX3 PXDN PYCR3 QPCT QPCTL QSOX1 QTGAL R3HDM1 RAB19 RAB20 RAB24 RAB33A RAB3IL1 RAB42 RAB6B RAB8B RAB9A RAC2 RAD51AP1 RAD54L RALGDS RALGPS1 RAP2A RAP2B RAPGEF4 RAPGEF5 RARA RARRES1 RASA4 RASA4B RASAL1 RASAL3 RASD2 RASGEF1B RASGRP1 RASL11B RASSF2 RASSF4 RASSF6 RASSF9 RBMS3 RBPJ RBPMS2 RCN3 RDH10 REL RELA RELB RELT REPS2 RERG RET RETREG1 RFC3 RGCC RGPD6 RGS2 RGS4 RGS9 RHBDF2 RHBDL2 RHCG RHOD RHOU RHOV RIMKLA RIMKLB RIMS1 RIOK3 RIPK2 RIPOR2 RIPPLY3 RIT1 RLF RLN2 RNASE4 RNASET2 RND1 RND3 RNF122 RNF128 RNF144A RNF144B RNF149 RNF157 RNF183 RNF187 RNF19B RNF208 RNF223 RNF24 RNFT2 RNMT ROPN1L RORA RORC ROS1 RPP40 RPS6KL1 RRAGA RRAGD RRM2 RRP12 RRP15 RRP9 RRS1 RSAD2 RSPH4A RSPH9 RTN2 RTN4IP1 RTN4R RTN4RL2 RUNDC3A RUNDC3B RUVBL1 RXFP1 RYBP S100A10 S100A12 S100A14 S100A2 S100A7 S100A8 S100A9 S100P S1PR1 S1PR3 S1PR4 SAA1 SAA2 SAA4 SACK1A SACK1D SACK1E SAMD14 SAMD4A SAMD8 SAMTOR SAP30 SARDH SAT1 SAV1 SAXO6 SBSN SBSPON SCARA3 SCARF1 SCD SCFD2 SCGB2A1 SCLT1 SCLY SCN3A SCN3B SCN4B SCN5A SCN7A SCN9A SCNN1B SCNN1D SCNN1G SCTR SDC4 SDCBP2 SDK1 SEC14L2 SEC14L4 SEC14L5 SEC14L6 SEC24A SEC61G SELENBP1 SELENOP SELL SELP SEMA6D SEMA7A SEPTIN3 SEPTIN5 SERPINA3 SERPINA5 SERPINA6 SERPINB1 SERPINB2 SERPINB3 SERPINB4 SERPINB7 SERPINB9 SERPINE1 SERTAD2 SERTAD4 SETD1B SETMAR SFRP1 SFTPD SFXN2 SFXN5 SGK2 SGPP2 SH2B2 SH3GL1 SH3GL3 SHANK1 SHB SHCBP1 SHMT1 SHROOM2 SIGLEC1 SIK1 SIM1 SIRPB1 SIRPB2 SIRPD SIX1 SKA1 SKA3 SLAIN1 SLC11A2 SLC12A1 SLC12A2 SLC12A3 SLC14A1 SLC14A2 SLC15A1 SLC15A2 SLC15A4 SLC16A1 SLC16A10 SLC16A12 SLC16A14 SLC16A3 SLC16A6 SLC16A8 SLC16A9 SLC17A1 SLC17A4 SLC17A8 SLC18A2 SLC18B1 SLC19A3 SLC1A3 SLC22A2 SLC22A4 SLC25A19 SLC25A35 SLC25A36 SLC25A37 SLC25A42 SLC25A44 SLC25A45 SLC26A2 SLC26A9 SLC27A2 SLC27A3 SLC28A1 SLC28A3 SLC29A4 SLC2A1 SLC2A13 SLC2A14 SLC2A3 SLC2A5 SLC2A6 SLC30A10 SLC30A2 SLC30A4 SLC31A2 SLC35E1 SLC35F6 SLC35G1 SLC37A1 SLC37A2 SLC38A11 SLC39A14 SLC39A8 SLC41A2 SLC43A3 SLC44A4 SLC46A1 SLC47A1 SLC47A2 SLC48A1 SLC4A4 SLC5A1 SLC5A3 SLC5A6 SLC6A13 SLC6A8 SLC7A14 SLC7A2 SLC7A5 SLC7A7 SLC8A2 SLC8A3 SLC8B1 SLC9A3 SLC9A4 SLCO2A1 SLCO2B1 SLCO4A1 SLCO5A1 SLFN13 SLFN5 SLITRK5 SLPI SMAD3 SMAD9 SMIM24 SMKR1 SMOC2 SNAPC5 SNCAIP SNCB SNPH SNTA1 SNX33 SORL1 SOSTDC1 SOX2 SP110 SP140 SP5 SPA17 SPAG4 SPAG5 SPAG9 SPARC SPATA17 SPC24 SPC25 SPEF1 SPINT1 SPMAP2 SPOCD1 SPON2 SPRR1B SPRR2A SPRR2D SPRR2E SPRR2F SPRTN SPSB1 SPSB2 SPTBN4 SPTBN5 SPX SRGAP3 SRPX SSBP2 SST SSTR5 SSX2IP ST3GAL1 ST6GAL2 ST8SIA4 STAC STAT5A STBD1 STC1 STC2 STEAP1 STK32A STK33 STOML1 STOX1 STUM STX11 STXBP4 SUCNR1 SULT4A1 SUN2 SUOX SUSD1 SUSD6 SV2A SYDE1 SYNGR3 SYNJ1 SYT10 SYT13 SYT7 SYTL2 SYTL3 TACC3 TAF9B TAGLN3 TAL1 TAMALIN TANC2 TBC1D30 TBC1D31 TBC1D8B TBC1D9B TBX19 TBX3 TCAF2 TCEA3 TCHP TCN1 TCP11L2 TEDC2 TENM1 TENT5A TENT5B TESC TET1 TFAP2B TFPI TFPI2 TFR2 TGFB1I1 TGFBI TGFBR1 TGFBRAP1 TGM1 TGM2 TGM4 TGM5 THAP10 THBD THBS1 THEM4 THEMIS2 THSD1 TICAM1 TIGD2 TIMELESS TIMP3 TINF2 TIPIN TLCD1 TLCD3A TLE6 TLL1 TLR2 TLR4 TLR5 TM4SF1 TM4SF19 TM4SF4 TMBIM1 TMC8 TMCC3 TMEFF1 TMEM132A TMEM138 TMEM140 TMEM144 TMEM158 TMEM171 TMEM200A TMEM233 TMEM252 TMEM255A TMEM40 TMEM44 TMEM45A TMEM45B TMEM47 TMEM74B TMEM86A TMEM91 TMEM92 TMIE TMOD1 TMPO TMPRSS2 TMPRSS3 TMSB10 TMT1A TMT1B TNF TNFAIP2 TNFAIP3 TNFAIP6 TNFAIP8 TNFRSF10D TNFRSF11A TNFRSF11B TNFRSF14 TNFRSF18 TNFRSF1B TNFRSF21 TNFRSF9 TNFSF13B TNFSF14 TNFSF18 TNIP1 TNIP3 TNNC1 TNNT1 TNS4 TOE1 TOP2A TOR3A TP53BP2 TPCN1 TPD52L1 TPI1 TPPP TPRA1 TPX2 TRADD TRAF1 TRAF3 TRAPPC14 TRHDE TRIB3 TRIM16 TRIM36 TRIM9 TRIP13 TRMT9B TROAP TRPC6 TRPM8 TRPT1 TRPV3 TSEN2 TSHZ1 TSKU TSNARE1 TSPAN33 TSPAN5 TTC29 TTC9 TTK TUBB2B TUBB4A TUSC1 TVP23A TYMP UAP1L1 UBD UBE2O UBE2Q2 UBE2T UBTD2 UBXN10 UCN2 UGCG ULK1 UNC119 UNC13A UNC5B UNC5CL UNCX UPP1 UQCC2 URB2 USH1C USP13 USP2 UTP20 VAT1L VAV3 VCAN VEGFA VEGFB VEGFC VEPH1 VGLL3 VIM VKORC1 VLDLR VNN1 VNN2 VPS37D VSIG1 VSTM2A VWA8 WDR17 WDR35 WDR4 WDR45B WDR54 WDR62 WDR72 WDR76 WDR90 WFDC12 WFDC2 WFDC3 WFDC5 WFIKKN1 WFS1 WNK4 WNT10A WNT10B WNT4 WNT5A WNT6 WNT7B WNT9A WSB1 WTAP XDH XRCC2 XRCC3 YEATS2 YPEL1 YPEL2 YPEL4 ZBTB25 ZBTB46 ZBTB7C ZC3H11D ZC3H12A ZC3H12C ZCCHC2 ZDBF2 ZDHHC9 ZEB2 ZFP42 ZFP57 ZIC2 ZMYND15 ZNF160 ZNF217 ZNF239 ZNF26 ZNF267 ZNF292 ZNF30 ZNF318 ZNF362 ZNF367 ZNF385B ZNF385C ZNF395 ZNF469 ZNF470 ZNF541 ZNF667 ZNF684 ZNF704 ZNF710 ZNF790 ZNF81 ZNF827 ZNF841 ZNF878 ZNRF1 ZRANB3 ZSWIM4 ZSWIM5 ZWILCH ZWINT
